Gene lists read by software from the paper's tables and supplementary files (Rummagene). Names were converted to human gene symbols, whatever the organism studied; row order is not kept.

Genes (15): TAFA5, PRLHR, FOXQ1, SHH, NR5A2, BACH1, CLPTM1L, DAB2, DPP6, PDX1, ZNRF3, TFF1, ZHX2, ABO, BICD1
Column: WJG-26-3076.nxml--Related-gene
Caption: by external odd ratios (ORs from previous GWAS studies): Carrying two risk alleles = **1**  Information of single nucleotide polymorphisms for calculating genetic risk scoreRAFNR5A2TERT, CLPTM1LCLPTM1LDAB2FOXQ1LINC-PINTDPP6SHHMIR1208, PVT1ABOPRLHRBICD1PDX1BCAR1, CTRB1, CTRB2BACH1TFF1ZNRF3FAM19A5

Paper: PMC7304113
